Paper: PMC10958674
Source: Rummagene, which extracts columns of genes from supplementary tables. Genes are given as human symbols even where the study used another organism, and not in the table's order.

Column: CAC2-44--s002.xls-Supplementary_Table_S3-Supplementary_Table_S3_The_primer_sequences_for_RT-qPCR
Genes (7): CXCL10 CXCL11 CXCL9 GAPDH IRF1 STAT1 TNFRSF1A
